Paper: PMC13633272
Source: Rummagene, which extracts columns of genes from supplementary tables. Genes are given as human symbols even where the study used another organism, and not in the table's order.

Column: 41408_2026_1604_MOESM2_ESM.pdf-0-SYMBOL; 41408_2026_1604_MOESM2_ESM.pdf-0-ENSEMBL
Genes (47): ACOX2, AGPAT2, ALDH2, ALOX5AP, AMT, ATP11A, CACNG6, CERS6, DHRS9, DPEP1, ELOVL4, ELOVL6, ENO2, FA2H, FBP1, FN3K, GRIA3, HSD3B7, ITPR1, KCNA5, KCNH2, KCNJ3, KCNMB2, KCNN4, KCNQ1, KCNS3, KCTD14, LDHD, MSRB3, NT5E, P2RX1, PDE6B, PIK3R5, PLCB2, PLD4, PLPP2, SARDH, SCN9A, SLC22A17, SLC25A27, SLC25A29, SLC49A3, SLC7A11, SLC8A1, THNSL2, TTYH3, XYLT1
